Source: Rummagene, which extracts columns of genes from supplementary tables. Genes are given as human symbols even where the study used another organism, and not in the table's order.

Genes (7): GLDC, GABRA3, GABRB2, MAGEA6, SOHLH1, HTR2C, MAGEA1
Column: cancers-14-02228.nxml--Module_Name
Caption: and HTR2C (0.63) have the highest AUC scores of predicting poor outcomes in MM (**Table 3**)  ROC AUC scores and p-values for the top 10 genes based on their log fold change valuesRoyalblueMAGEA6GABRB2SOHLH1AFAP1_AS1MAGEA1CASC9HTR2CGLDCGABRA3

Paper: PMC9104534
